Paper: PMC10237016
Source: Rummagene, which extracts columns of genes from supplementary tables. Genes are given as human symbols even where the study used another organism, and not in the table's order.

Column: fneur-14-1141939.pdf-1-Unnamed_0; fneur-14-1141939.nxml--Unnamed_0
Caption: experiment was repeated three times (the Primer sequence fragments of RNAs are displayed in **Table 1**)  Sequence fragments of RNALIN7AFCGR1AFGD4GPR27BLOC1S1GALNT4GAPDH
Genes (7): LIN7A, GPR27, BLOC1S1, GALNT4, FCGR1A, GAPDH, FGD4
